Paper: PMC10806268 (part 110 of 167)
Source: Rummagene, which extracts columns of genes from supplementary tables. Genes are given as human symbols even where the study used another organism, and not in the table's order.

Column: mmc5.xlsx-h_all_v2022_1_Hs_symbols-Unnamed_413
Genes (468): ABCA12, ABCB9, ABCG1, ABI3BP, ABL1, ACACB, ACOT1, ACSL3, ACTB, ACTN1, ACY3, ADAM9, AGTPBP1, AKAP6, ALDH5A1, ALOX12, ALOX15, ANAPC11, ANGPT4, ANXA8, ANXA9, AP4M1, APEH, APOBEC1, APOE, APPL2, AQP4, ARAF, ARF1, ARSJ, ASAH2, ASIC1, ASPM, ATG9A, ATP11C, ATP1B1, ATP5F1D, ATP5PO, ATP6V1C2, ATP7B, ATP8B1, AVPR1A, AVPR1B, BCAR1, BCR, BEST1, BHLHE41, BIK, BIN1, BLK, BMP7, BMPR1A, BRD7, BRINP3, BRMS1L, BRPF3, BSG, BTK, BUB1B, C6orf120, CACNB3, CALB1, CALR, CAPN13, CARTPT, CASK, CASP5, CASQ1, CAV1, CBFB, CBLB, CCN1, CD1A, CD74, CD81, CDC5L, CDH23, CDK5R1, CENPS, CEP104, CEP83, CES2, CFAP44, CHMP2A, CHRAC1, CHRDL1, CHRNA6, CLASP1, CNEP1R1, CNIH2, CNOT8, COL4A3, CPSF3, CTU1, CUL1, CUL3, CXCL1, CXCL8, CYP26C1, CYP4F12, CYTIP, DAAM2, DCLRE1C, DEFB107A, DEFB129, DHX35, DIS3, DLL1, DNAAF11, DNAJB4, DOC2A, DOCK8, DPP10, DSCAML1, DSCC1, ECPAS, EDEM1, ELAPOR2, EML2, ENPP2, EPB41L3, EPB41L5, EPS8L1, EPS8L2, ERVW-1, ESR2, FADD, FAM209B, FASTKD1, FAU, FBP1, FBXO10, FBXO2, FBXW11, FCN1, FGF1, FLII, FMR1, FOLR1, FOSB, FOXJ1, FOXM1, FSCN2, FXYD1, FZD6, FZD8, G6PD, GABRA5, GAP43, GAS6, GJA1, GLYATL2, GNB3, GOLGA4, GOSR2, GPER1, GPS2, GRIK5, GSC, GTF2B, H3-3A, H3C13, H4C2, HAP1, HDGFL2, HEPACAM, HHAT, HIF1A, HK1, HLA-DQB1, HLA-G, HMGB2, HMGCS2, HMMR, HOMER1, HOMER3, HOXB3, HOXB7, HPSE2, HRH1, HSD17B2, HSP90AA1, HSP90AB1, HSPA1B, HTR3E, HYPK, IAPP, IFNA10, IFNE, IFNG, IFNGR1, IFNW1, IGF1, IKBKB, IL12A, IL13, IL18, IL1B, IL23A, IL27RA, IL33R, IL3RA, IL4, INSIG2, INSR, INTS3, IRAK2, ISG20L2, ITGA2, ITGA4, ITGAX, ITGB1BP1, JAM2, KAT8, KCNA2, KCNH7, KCNK3, KCNS2, KDM5D, KDM6B, KDR, KIF13B, KIFC1, KIT, KPNA6, KRT84, KRTAP13-3, LAMA3, LAMB1, LAMP1, LARS1, LCK, LGALS1, LGALS3, LGR6, LIMS1, LPL, LSM10, LYN, MAFF, MAGEB3, MAN2B1, MAP3K11, MAP4K3, MAP6D1, MAPK11, MAPKAPK2, MAPT, MARCHF2, MARCHF7, MARK1, MCU, MDM2, MED1, MEF2C, METTL5, MIDN, MLANA, MMP14, MORC3, MT3, MTOR, MYO18A, MYO5B, NACA, NDUFB6, NECAB2, NEFH, NF2, NOS3, NOX1, NPHS2, NPR3, NR1H2, NR4A3, NR5A2, NRGN, NRP1, NSMF, NTF4, NTRK3, NTSR1, OBSL1, OOEP, OR10H1, OR2A2, OR2M7, OR6J1, OR6K2, OR8U9, P2RX2, P2RX7, PABPC4, PACSIN1, PAK3, PASK, PAX2, PAX6, PCDHB10, PCK1, PDE4C, PDPK1, PEX5L, PGAP2, PHIP, PHLDB2, PHLPP1, PHOX2B, PIGC, PIK3CG, PIK3R1, PIP4K2C, PLCB3, PLPP3, PLXND1, POLD4, POLR2G, POU2F3, POU4F2, PPP1R9B, PPP4C, PRDM1, PRKACA, PRKAG1, PRKAG3, PRKCE, PRKCZ, PRKRA, PRKRIP1, PROX1, PRPF19, PRPF40A, PSEN1, PTEN, PTPN6, PTPRC, PTPRO, PVR, PYDC1, RAB23, RAB27B, RAC1, RALA, RASD2, RB1, RBBP8, RBM4, RDH14, REG3A, RELN, REST, RGS16, RLBP1, RNF2, ROBO1, ROCK1, ROCK2, ROGDI, RPL26, RPL38, RPS6KA2, RTN4R, RXRG, SAR1B, SASH1, SCN3B, SDC1, SDF4, SEMA7A, SETD1A, SFRP5, SFTPD, SGSM3, SHC1, SHH, SIN3A, SIPA1, SIRT6, SLC12A9, SLC25A19, SLC25A4, SLC26A5, SLC30A1, SLC39A2, SLC44A4, SLC4A10, SLIT1, SNAPIN, SNRNP70, SNTA1, SNX33, SOCS5, SOHLH2, SOX2, SPAG6, SPATA31D4, SPHK2, SPP1, SPPL2A, SPTA1, SPTBN4, SQSTM1, SRC, SREBF2, SRF, STAC3, STAP1, STAT3, STOX2, SULF1, SUMF1, SVIP, SWI5, SYDE1, TAF9, TAFA5, TAS2R13, TBC1D3, TBC1D5, TCF7L1, TCTN1, TDP2, TEX12, TFR2, TGFBR1, THBS4, TIFA, TLR4, TLX3, TMOD1, TNFRSF13B, TNFRSF21, TRARG1, TRIM29, TRIM55, TRPC5, TSG101, TSPAN15, TSPO, TTK, TWIST1, UBE2E1, UCHL5, UGT1A5, UNC13C, UNCX, USP17L2, USP6NL, VAMP2, VARS2, VDR, VN1R3, VPS37C, WASF1, WFDC1, WNT11, WNT5A, WTIP, XKR5, YTHDC1, ZBTB20, ZCCHC3, ZDHHC22, ZFP36L1, ZNF16, ZNF205, ZNF227, ZYG11B

Column: mmc5.xlsx-h_all_v2022_1_Hs_symbols-Unnamed_414
Genes (469): A4GALT, ABCA4, ABCC6, ABCC8, ABHD6, ABL1, ABL2, ACAT1, ACOT6, ACSL4, ACSL6, ACTL6A, ACTN2, ACTN3, ADAMTSL1, AFAP1L2, AGO2, AIDA, AK3, AKAP6, ALB, ALDH1A3, AMBP, ANAPC1, ANGPTL1, ANKRD1, ANKS1A, AP3D1, APOBEC1, APOE, APOH, ARFGAP1, ARHGAP18, ARHGDIA, ARHGEF18, ARHGEF2, ARHGEF5, ASB6, ATG5, ATMIN, ATP1B2, ATP5MC1, BAG6, BANF1, BAX, BBS4, BCL2, BCS1L, BDKRB1, BFAR, BIN1, BLK, BLOC1S6, BMP2, BMP8B, BMPR1B, BNIP3, BPIFB1, BRAF, BRD2, BUD13, CABP4, CACNB4, CALB2, CALM1, CARM1, CASQ2, CATSPER4, CCNB3, CCND2, CCR5, CD1B, CD3G, CD74, CD81, CDC23, CDC42BPB, CDK1, CDK11A, CFAP69, CFLAR, CHMP4A, CHMP6, CLCC1, CLCF1, CLEC4G, CLN6, CLSTN3, CNRIP1, CST7, CTAGE15, CTDNEP1, CWC15, CXCL12, CXCL16, CXCL2, CXCR2, CYRIB, DAB2, DCUN1D1, DDAH1, DDX21, DEFB108B, DET1, DHRS4L2, DHX30, DIP2A, DLG5, DNER, DOCK8, DPH5, DPYSL5, DSTYK, DYDC2, DYNC1LI1, EDEM2, EID1, EIF4E3, EIPR1, EML4, EPB41L3, EPHA6, ERBIN, ERO1A, ESRRA, EXOC4, F11R, F2RL3, FASLG, FBXO7, FCAR, FCGR1A, FCHO1, FCN2, FCN3, FGF10, FKBP8, FLT4, FNBP1, FNBP1L, FOXD2, FTL, FTO, FXYD3, FZD3, FZD5, FZD9, GABRB1, GAL, GAPDH, GAS2L2, GATA1, GBA2, GDF1, GDF15, GLE1, GNL3L, GOLGA6C, GPAM, GPT, GRM1, GTF2H2, H3C10, HCAR1, HDAC2, HGF, HLA-A, HLA-DQB2, HMGA1, HOMER2, HOXC13, HPCA, HPGD, HRG, HSD17B8, HSP90AB1, HTR3E, ICMT, ID2, IDO1, IFNA13, IFNGR2, IFNLR1, IGF1, IGF1R, IL12B, IL17REL, IL4R, IL6, IL6R, INCENP, INSYN2A, IRF1, IRF2BP1, ITGB1, ITGB3, ITPR2, ITPR3, JAGN1, JAM2, JMJD8, KANK1, KCNA3, KCNH2, KCNK2, KDM1A, KDR, KIAA0586, KIF20B, KIF4A, KIT, KLC2, KLHL25, KLRC4, KMT2B, KMT2D, KNTC1, KPNB1, KRAS, KRT85, KRTAP23-1, LAMA5, LAMC1, LARP1, LAS1L, LDOC1, LEF1, LETM1, LGALS3, LIMD1, LIMS2, LIN28A, LMAN1, LMOD2, LPO, LRRC10, LRRTM2, LY96, MAGEB4, MALRD1, MANBA, MAP2K1, MAP2K4, MAP3K12, MAP3K4, MARK3, MATN1, MDM2, MECP2, MICALL2, MLLT1, MMP19, MORC3, MR1, MRPL15, MRPS35, MTM1, MTOR, MYO6, MZB1, NCAM2, NCDN, NDRG2, NDST1, NDUFB7, NECTIN2, NEDD4, NEFL, NHLRC1, NHLRC3, NID1, NOLC1, NOTCH1, NPTN, NR1I2, NTRK1, NUDT2, NUMA1, NUMB, NYX, OR13F1, OR2G6, OR2T7, OR4F3, OR8B3, ORMDL3, OSMR, P4HB, PAF1, PAX9, PCDHB9, PDE6A, PDPK1, PHF10, PI4K2B, PIAS4, PIGF, PIK3R2, PJVK, PKHD1, PKIA, PLA2G2A, PLCB4, POGLUT1, POLR2H, PPM1D, PPP3CA, PRKCE, PRKCG, PSD, PSD2, PTGIS, PTK2, PTPRA, RAB5A, RAB7A, RAC2, RAD1, RAD9A, RAP1A, RAX, RBFOX1, RBFOX2, RBL1, RBM19, RCOR1, REEP3, REG3G, RELN, RET, REXO2, RFLNB, RFX6, RGS8, RHBDD3, RIPOR2, RMP64, RNF113A, ROBO1, ROR1, ROS1, RPL14, RPL38, RPS6KA2, RRP7A, RS1, RSPO2, RSPO3, RTEL1, RUBCN, RXFP1, RYR1, SCRIB, SDC4, SELENOT, SEMA4A, SERPINB13, SETD3, SETDB2, SFN, SHANK1, SIPA1, SIPA1L1, SLC13A2, SLC17A7, SLC17A8, SLC1A4, SLC37A4, SLC41A1, SLC49A4, SLC60A2, SLC9C1, SLX1B, SMARCA1, SMARCA2, SMO, SMPDL3B, SNCAIP, SNIP1, SNX9, SOCS1, SOCS3, SORCS3, SOSTDC1, SPAST, SPATA31A6, SPATA31D3, SPATA7, SPHK2, SPRY4, SPTAN1, SRD5A1, SRI, SSBP1, ST6GALNAC5, STAP1, STK17B, SURF1, SYNE2, SYNGAP1, TAF10, TAF1L, TAS2R10, TAS2R60, TBC1D10A, TBC1D30, TBL1XR1, TBX18, TCTN1, TESK1, TF, TFRC, TGFBR2, TGIF2, THY1, TIE1, TIMMDC1, TMEFF1, TMEM50A, TMEM97, TMSB4X, TNF, TNFRSF11A, TNFRSF13B, TNFRSF19, TOLLIP, TOMM20, TOX, TPGS1, TRADD, TRAF4, TRAK2, TRAM2, TRARG1, TRIM52, TRIM63, TRPC6, TRPM1, TRPM8, TRPV1, TSSK4, TUBA1A, TYRP1, UBC, UGT1A9, UHRF1, UIMC1, UPP1, USF1, USP22, USP28, VAMP7, VEGFA, VN1R4, VPS39, VPS4A, WBP2, WDR18, WDR43, WNT3A, XBP1, XIAP, XKR9, ZC3HC1, ZFP36L2, ZNF112, ZNF658, ZNF703, ZPR1

Column: mmc5.xlsx-h_all_v2022_1_Hs_symbols-Unnamed_415
Genes (458): ABHD6, ABL1, ACACB, ACSM3, ACVR2A, AFF2, AHNAK, AK9, AKIRIN1, ALOX5, ALX4, ANGPT1, ANGPTL2, ANKLE2, AOC1, AP5Z1, APC, APLP1, APOA1, APOC1, APOO, APP, ARID1A, ARIH1, ARMCX1, ARSD, ASIP, ATG5, ATP6V1G1, ATP6V1H, ATP8A2, ATRX, AURKA, AZU1, BBS2, BCAR1, BCL2L13, BCL2L2, BDKRB2, BIN1, BLK, BMP10, BMPR2, BNIP3L, BOP1, BRCA1, BRD2, BRME1, C5AR1, CA2, CADM1, CALHM1, CALHM5, CARD11, CARD18, CASP8, CASR, CBLN1, CCDC81, CCN4, CCND3, CD1C, CD207, CD44, CD74, CD81, CD9, CDC14B, CECR2, CENPS, CFI, CFLAR, CHRNA10, CLEC7A, CNTNAP2, COPS3, CPAP, CPZ, CSGALNACT1, CXCL10, CXCL3, CYP2S1, CYP4F11, DDR1, DEFB110, DHX37, DLGAP5, DMAC2, DNASE2B, DNER, DOCK7, DOCK9, DOK7, DYNC2H1, EHD2, EIF6, EML2, ENPP3, ENPP7, ERI1, ESRP1, ESRRB, FBP1, FBXL13, FBXO7, FEZ1, FFAR4, FGF20, FGFRL1, FIGNL1, FIS1, FLNA, FOLR2, FOXO6, FOXP1, FOXP3, FPR2, GABRB2, GALC, GAS2L3, GATA2, GDF2, GEMIN7, GHRL, GID8, GINS3, GOLGA6D, GOPC, GPC1, GPX1, GRB2, GRM5, GSC2, GTPBP4, GUF1, H2AZ1, H3C2, HAP1, HDAC4, HEBP2, HESX1, HLA-DPA1, HLA-DRA, HLTF, HLX, HMX3, HNRNPD, HNRNPH1, HOMER1, HOXD11, HRG, HSPA1A, HSPB1, HTRA2, IFITM1, IFNA14, IFNW1, IGF2, IGFBP2, IHO1, IL10, IL13RA1, IL15, IL1B, IL1RAPL2, IL4I1, IL5RA, IL6, IL6R, ING2, IRF3, ITGB2, JAK2, KCNA4, KCNAB1, KCNJ11, KCNJ2, KCNS3, KCTD17, KIAA0753, KIF13B, KIT, KLF3, KMT5B, KRAS, KRT86, KRT9, KRTAP6-1, KRTDAP, LACRT, LAMB1, LAMC2, LARP4B, LGALS9, LHCGR, LHFPL5, LIG4, LMNA, LOX, LPIN1, LRFN3, LRP8, LRRC47, LRSAM1, LZTR1, MAFF, MAIP1, MAML1, MAP3K5, MAPK1, MAPK15, MAPKAPK3, MAT2B, MAX, MDK, MED6, MEF2C, MEX3C, MLST8, MMP20, MNAT1, MRPL22, MRPL48, MTUS1, MUC1, MYD88, MYH14, MYMK, MYO1B, MYO7A, NABP2, NANOS2, NANS, NCKAP1L, NDUFB8, NF1, NFASC, NHS, NIBAN2, NID1, NIN, NKX3-1, NLRC4, NODAL, NOMO1, NPHP3, NPM1, NPY, NR0B2, NR4A1, NRP1, NSG1, NTRK2, NUDT18, NUP205, OGDHL, OPRPN, OR10AC1, OR13C8, OR1D2, OR2L5, OR4E2, OR4F16, OR5AC2, OSBPL10, OSMR, OTULIN, P2RX6, PCDHB8, PCGF5, PCK1, PCNT, PDE5A, PDE6D, PDHA1, PDLIM7, PHF19, PHF5A, PHPT1, PIGH, PIK3R1, PIN1, PINK1, PIWIL1, PKP2, PLA2G5, PLCD1, PLD3, PLEKHG5, PLN, POLA1, POLR2I, PPARA, PPP3CA, PPP3CB, PRAM1, PRAME, PRELID1, PRG2, PRKCH, PRKCZ, PRM3, PRTFDC1, PSEN1, PSMB2, PSMB6, PSMC4, PSRC1, PTGS2, PTH1R, PTK2B, PTPN23, PTPRB, RAB29, RAB8A, RABGEF1, RAC3, RAD9B, RALY, RAP1B, RASAL3, RASSF2, RBL2, RBM34, RBM4, RDX, REG4, RFK, RHOA, RICTOR, RIOX2, RIPK1, RNF148, RNF4, ROBO3, ROCK1, ROR2, RPL13A, RPL36, RPLP1, RPS3, RTEL1, RUBCNL, RXRG, RYR2, S100A4, SALL2, SATB2, SCOC, SEC24C, SELENOK, SEMA3E, SEMA3G, SEMA4C, SEPTIN6, SETX, SGIP1, SGK1, SH2B1, SHANK3, SHTN1, SKA3, SLC25A26, SLC2A3, SLC36A3, SLC39A13, SLC39A14, SLC40A1, SLF2, SLITRK5, SMARCA2, SMCHD1, SNAP25, SOD1, SORBS2, SOST, SOX17, SPAG9, SPATA2, SPATA31D1, SPATA31D4, SPTB, SRD5A2, SREBF1, SRGAP2, ST8SIA2, STAC, STAC3, STAT2, STK17A, SUPT20H, SVIP, SYNPO2L, TACR2, TAF12, TAF9B, TALDO1, TAS2R14, TCL1B, TENM2, TESPA1, TFAP4, TFR2, TGM2, THBS1, TIAM1, TIAM2, TIMM50, TIPARP, TMEM9, TMEM97, TNF, TNFSF11, TNS2, TP53INP1, TP73, TRAM1, TRIAP1, TRIM24, TRIM63, TRIM72, TRPA1, TRPM2, TSLP, TTN, TUBA1C, UAP1, UBA52, UBB, UBE2E2, UGT2B28, UPF1, USF1, USP29, VAMP2, VASH2, VDR, VEGFC, VN1R5, VNN1, VPS13A, VPS28, VPS35, VPS8, VSIR, WASF1, WASL, WBP2, WWP1, ZC3H12A, ZC3H4, ZCCHC17, ZFP36L1, ZFYVE16, ZNF229, ZNF337, ZP3, ZRSR2

Column: mmc5.xlsx-h_all_v2022_1_Hs_symbols-Unnamed_416
Genes (469): ABCC1, ABCC11, ABL1, ACSL6, ACSM4, ACVR1, ACVR2B, ADAM2, AGPAT5, AKAP6, AKIRIN2, AKR1D1, ALOX5AP, AMIGO3, ANGPTL3, ANTXR1, ANXA2, AP2M1, APCS, APLP2, APOE, APP, APPL1, AQP4, AREG, AREL1, ARF6, ARHGAP35, ARIH1, ARL2BP, ASIC2, ATAD3C, ATG9B, ATL1, ATP1A4, ATP2C2, ATP5MC2, ATP8B4, AURKA, BAIAP3, BCR, BFSP1, BIRC5, BMP2, BOK, BRAP, BRCA2, C1QBP, C6orf89, CA4, CACNG5, CALB2, CALCA, CBARP, CBLB, CCN1, CCND1, CCR2, CD1D, CD200, CD40, CD59, CD9, CDC14A, CDK5R1, CDK5R2, CDK5RAP3, CECR2, CENPW, CEP350, CHFR, CHPF, CHTF18, CITED1, CKAP5, CLCF1, CLMN, CNIH2, CNTN6, COLEC11, COQ8A, CORO1C, CORO2A, CPNE5, CSGALNACT1, CXCL8, CYB5R4, CYFIP1, DCDC2, DCLRE1B, DCSTAMP, DCTN4, DDR2, DDX39A, DEFB112, DLGAP3, DNM3, DOCK7, DOT1L, EGFL6, EMC3, EMILIN2, ERAP1, ESCO2, ESPN, ESRRG, EZR, FBXL2, FBXL20, FBXO31, FERD3L, FGD2, FH, FLNA, FMN1, FN1, FOLR3, FOXA1, FOXC2, FOXS1, FPR2, FRZB, FYCO1, FYN, GAS2L2, GATA3, GBA1, GEMIN2, GINS2, GM2A, GMEB2, GML, GNAI3, GOLGA8M, GPM6B, GPRC5A, GRAMD4, GRB14, GRB2, GREM1, GRM6, GRXCR2, GSN, GYG1, H3-3A, H3C3, HEATR5B, HERC4, HEXA, HHEX, HLA-DPB1, HLA-DRB1, HLTF, HMGB1, HNRNPL, HNRNPM, HOXD13, HP, HPGD, HRNR, HSPA1B, HTR1A, HTR2B, HTR3B, ID3, IFNA1, IFNA16, IFT140, IGFBP7, IGSF9, IL10, IL12A, IL21, IL21R, IL36B, IL4I1, IL6R, IL6ST, ILK, INAVA, INPP5B, INS, IRF3, IRF4, IRS1, IST1, ITGB1BP1, ITGB3, ITGB6, ITPA, IZUMO1R, JADE3, JPH2, JUND, KANSL1, KCNA5, KCNJ10, KCNMA1, KCNQ4, KEL, KIF22, KIZ, KNDC1, KRT19, KRT39, KRTAP6-2, LAPTM5, LCK, LEF1, LEMD3, LEP, LETMD1, LIG4, LONP1, LRP1, LRP8, LSM4, LSP1, LTA, LYNX1, MACIR, MAP3K20, MAPK1, MAPK8IP3, MAZ, MBP, MED20, MEF2C, MEFV, MEIS1, MET, MGAT3, MINAR1, MRPL23, MRPS23, MSH6, MTCH1, MTDH, MTM1, MUL1, MVB12A, MYO18A, MYO1H, MYO3A, MYO7B, NALF1, NANOS2, NAT1, NCBP2, NDUFB9, NEIL2, NEK7, NFKBIA, NGF, NIPSNAP2, NKD1, NKX6-1, NMB, NOG, NOTCH1, NPAP1, NPHP1, NPPA, NPSR1, NR2F2, NRP1, NRXN1, NSMF, NXN, OMP, OPA1, OR11H1, OR1F1, OR2A25, OR2G3, OR4E1, OR8B2, OR8D4, ORMDL2, OTUB1, P4HB, PAK6, PALB2, PARP10, PASK, PCDHB7, PCK1, PCSK1, PDCD1LG2, PDE2A, PDHA2, PDPK1, PEAK1, PERP, PEX5, PIK3C2A, PIK3R5, PIP5K1C, PKD1, PKD2L1, PLA1A, PLA2G2F, PLAG1, PLCB1, PLCG1, PLCL1, PLP1, PLS1, PLXND1, POLD1, POLR1D, POLR2J, POTEE, PPARD, PPARG, PPBP, PPP3CB, PPP3CC, PRDM2, PRMT1, PROZ, PSEN1, PSEN2, PSMB8, PTCD2, PTF1A, PTGER1, PTK2, PTPRN2, PTS, QARS1, RAB8B, RAD23B, RALA, RAP1GDS1, RAP2B, RAPGEF1, RAPGEF2, RBBP5, RBFOX2, RBM8A, RDX, RET, RGS2, RHBDF2, RIC8A, RIPK2, RNF6, ROBO1, ROCK2, ROR2, RPGR, RPS11, RPS2, RPS4X, RPSA, RTN4, RUNX1, RYR1, RYR2, RYR3, S100A6, SAFB, SART1, SBK2, SCARF1, SDC1, SEC16B, SEC61G, SELP, SEMA4A, SEMA6D, SEPTIN8, SERPINF1, SERPINH1, SF3B5, SIK3, SIRT6, SLC16A9, SLC17A5, SLC17A6, SLC1A1, SLC25A37, SLC3A2, SLITRK6, SLK, SMARCA4, SNAI2, SNCA, SORBS2, SOX9, SPATA31D3, SPDEF, SPDYE1, SPECC1L, SPHK1, SPOPL, SPSB2, SPTBN1, SRF, ST6GALNAC1, STAT3, STAU2, STIM1, STK11, STK39, STX7, STXBP4, SULF2, SUMO4, SYNDIG1, SYT3, SYT7, SYVN1, TAAR6, TACR1, TAF5L, TAFAZZIN, TAOK2, TBC1D26, TCAF1, TENM2, TENT5C, TESC, TESPA1, TFF1, TFIP11, TGM2, THY1, TIMP1, TM9SF4, TMED3, TNFAIP3, TNR, TOMM20, TOR1B, TPBG, TRAPPC8, TREM2, TRIM29, TRIM4, TRPC1, TSKU, TSLP, TSPYL5, TUBA1C, TUBB4B, TUT4, TXN, U2SURP, UBB, UBC, UFL1, UGT1A4, URAD, USF2, USP37, VPS72, WAC, WASF1, WEE1, WNK1, WWTR1, YTHDF1, ZC3H14, ZNF512B, ZNF592, ZNF658, ZNRF2

Column: mmc5.xlsx-h_all_v2022_1_Hs_symbols-Unnamed_417
Genes (459): ABCC8, ABCD3, ABITRAM, ABL1, ACE2, ACP3, ACSBG1, AIRE, AKT1S1, ALDH3B1, ALOX12B, AMIGO3, AMOT, ANAPC13, ANGPTL4, ANKH, ANKZF1, AP3B1, APCS, APOA1, APP, AQP11, ARC, ARHGEF5, ARLN, ASIC2, ATAT1, ATG5, ATM, ATP11C, ATP13A2, AUTS2, BAAT, BAIAP2L1, BBS4, BCAS3, BCCIP, BCL3, BCL9L, BCS1L, BIN1, BMPR2, C1QBP, C5AR1, CA7, CACNG4, CACNG8, CADM1, CARS2, CASP9, CAVIN2, CC2D2B, CCNG1, CCT6A, CD1E, CD276, CD2AP, CD9, CDC25C, CDK1, CDK10, CDK14, CDK5RAP2, CEND1, CEP97, CHL1, CNOT12, COPRS, CPLX3, CRB3, CRIM1, CRTC1, CSNK1G1, CTSF, CUL4B, CWC25, CXCL8, CXCR2, CYP2C8, DCAF13, DCDC1, DCP1B, DDOST, DDRGK1, DDX25, DEFB113, DHRS3, DISC1, DIXDC1, DLGAP5, DPM3, DRGX, DSCAML1, ECE2, EIF2AK1, ETS1, FARSA, FAS, FBXL2, FBXO5, FBXW4, FER1L6, FGA, FGF21, FIZ1, FLG2, FLNA, FOSL2, FOXA2, FOXE1, FOXO1, FPR2, FRG1, FYN, FZD5, FZR1, G6PC1, GATA1, GET3, GGA3, GHITM, GJC2, GLI2, GMFB, GNAI1, GOLGA6B, GP6, GPRC5B, GRB7, GRHL1, GRIA1, GRIP1, GRIPAP1, H2AC18, H3-3B, HCRT, HEPACAM2, HERC3, HES1, HIF1A, HINFP, HLA-DRB3, HLA-E, HMGB3, HMGCLL1, HNRNPU, HPGD, HPRT1, HSD17B4, HSP90AB1, HSPA6, HTN1, HTR1B, HTRA3, HUS1, IDH1, IDO1, IFNA17, IFNA2, IL12B, IL1A, IL6ST, IL9, ING1, INS, IRF1, IRF7, ITGB1, ITGB8, ITPK1, JUP, KANK1, KCNA6, KCNMA1, KCNN2, KDM4D, KIF13A, KITLG, KLHL22, KPNA1, KPNA6, KRTAP6-3, LARP4B, LARS2, LCOR, LDLRAP1, LEMD3, LGALS9, LPIN2, LRP4, LTF, LYN, MACF1, MAD2L1, MADD, MAFB, MAP3K3, MAPK8IP2, MAPK8IP3, MAPRE1, MCOLN2, MCU, MDFI, MED24, MELTF, MFF, MFSD8, MGST1, MIA3, MID1, MMD, MOAP1, MRE11, MRPL35, MRPS33, MRTFB, MSI1, MSTN, MTCH2, MTNR1B, MUC21, MUL1, MYLK2, MYO1F, MYO9B, NCAPD3, NCEH1, NCK2, NCSTN, NDUFB10, NECTIN3, NGFR, NHLRC3, NKD2, NNAT, NOTO, NOXA1, NPR3, NPSR1, NPY, NR1H4, NR4A1, NRXN1, NRXN2, NTSR1, NUB1, NUMA1, NUP58, NUP85, OCEL1, OPHN1, OPN1LW, OR10H3, OR13J1, OR1D2, OR2AK2, OR2C1, OR2G2, OR4D1, OR4F17, OR5F1, OR8S1, OSBP2, OTUD3, PALM, PATJ, PAX8, PCDHB6, PCDHGA12, PDE3A, PDE6G, PDHB, PEX3, PF4, PFKM, PI4K2A, PIAS4, PIGR, PIK3C2B, PIK3R5, PINK1, PKP2, PLAGL1, PLCG1, PLCG2, PLEKHO1, PLXNA1, PML, PNMA3, POLD2, POLR2K, PPARG, PPFIA3, PRKCA, PRKCI, PRPS1L1, PRR12, PRR5L, PSAP, PSMD13, PTPRJ, PUM2, PVRIG, PXDN, RAB29, RAB33B, RAB8A, RACGAP1, RAD51C, RAD9A, RAMAC, RANGRF, RAP1A, RAPGEF1, RARA, RASSF2, RELA, RGN, RHBDD3, RHOA, RHOG, RHOH, RHOT2, RIPOR2, RND2, RNF122, ROBO2, ROCK1, ROGDI, RORA, RPL13A, RPL23, RPS3, RPS6KA1, RPS6KB1, RPS7, RRM2, RRP9, RSF1, RSPH6A, RUNX3, RYR2, S100A1, S100A7, S1PR2, SAFB, SALL4, SATB2, SCD5, SCML1, SCN11A, SDC2, SDC4, SELL, SEMA3D, SEMA4G, SEMA5A, SEMA6A, SEPTIN7, SERPINA7, SERPINF1, SFRP1, SHB, SHISA6, SHMT1, SIK3, SIN3A, SLA2, SLC23A2, SLC25A5, SLC26A4, SLC27A1, SLC41A1, SLC5A1, SLC66A2, SLC6A5, SLTM, SMARCA4, SMARCB1, SMOC2, SNED1, SNX17, SOCS2, SPAST, SPATA31D1, SPP1, SPTBN2, SPTLC2, SRC, SRY, SSB, ST6GALNAC1, STAT5B, STMN1, STX5, STXBP4, SUPV3L1, SYCP2L, SYNJ2BP, TAOK2, TCP1, TEAD2, TESMIN, TFEC, TGFB1, TGFBR3, THBS3, TIPE3, TKT, TLR2, TNFAIP8, TNFRSF11A, TNFRSF14, TNFSF11, TNNI3, TNNI3K, TOMM70, TP53I13, TPD52L1, TRIM46, TRIM75, TRIML1, TRIP13, TRPA1, TRPC5, TRPC7, TRPV4, TSSK4, TTC21B, TTLL6, TUBD1, UBC, UBE2D3, UBE3A, UGT1A1, UIMC1, USP22, USP8, VCAM1, VDAC1, VGLL4, VSX1, WASL, WDPCP, WNK4, WNT1, WNT10B, WNT3A, WWC1, XBP1, YRDC, YTHDF3, ZC3H10, ZC3H12D, ZC3H8, ZDHHC1, ZFP36L1, ZNF318, ZNF337

Column: mmc5.xlsx-h_all_v2022_1_Hs_symbols-Unnamed_418
Genes (458): AARS2, ABCB1, ABCB7, ACADL, ACSM3, ACTL6A, ACVRL1, ADAM19, ADNP, AIRE, AK9, AKNA, AKR1C1, ALOX15, AMIGO1, ANGPTL5, ANKRD53, ANO1, AP4E1, APLP2, AQP1, ARAF, AREG, ARHGAP24, ARHGAP4, ARMC8, ASAH1, ASCL1, ASS1, ATP1B1, ATP5IF1, ATP5MC3, ATP6V0A2, ATP6V1A, ATP7A, BACE1, BCL11A, BCL2, BCL2L1, BCR, BDKRB1, BGLAP, BHLHE40, BMP4, BMP8A, BRAT1, BRCA1, BRWD1, BSND, C2CD2L, C5AR2, CABP1, CACNG7, CAMTA1, CARD11, CARD14, CASP10, CBFB, CCDC62, CCNH, CCNT1, CD180, CD2, CD244, CD74, CDC20, CDK2, CDK5RAP1, CENPH, CENPI, CENPU, CEP350, CFAP73, CFLAR, CFP, CHMP6, CLIP1, CLRN2, CNOT7, CORO1C, CTHRC1, CUX2, CXCR2, CYFIP1, CYTL1, DAZAP2, DCTN1, DDR2, DDX4, DEFB114, DHX58, DIAPH2, DIP2A, DIXDC1, DNAJB13, DNAJB14, DPYSL5, EGFL6, EIF4E, ETS2, FADD, FBXW11, FCHSD1, FGB, FGF20, FIGNL1, FKBP1B, FLT4, FOXA3, FOXN1, FOXO3, FOXP1, FRK, FSCN1, FXN, FYN, FZD2, FZD3, G6PD, GABBR1, GABRA1, GAPDHS, GATA2, GC, GDF9, GEMIN6, GIGYF2, GLI3, GNA12, GOLGA2, GPC4, GRB10, GRIA1, GRIA2, GRM5, GRN, GRP, GTPBP4, GUF1, H2AC19, HABP4, HCRT, HDAC1, HDAC9, HECTD1, HERC2, HERPUD1, HES1, HIP1R, HJV, HK2, HLA-DRB4, HLA-F, HMBOX1, HMOX1, HOPX, HPS4, HRAS, HRH1, HSD17B4, HSPA8, HSPB1, HTR1D, HTRA2, HYAL1, ID1, IDH2, IFNA21, IFNA4, IKBKB, IL12RB1, IL17A, IL18RAP, IL1B, IL1R2, IL37, IL7R, ING1, ING2, IRF3, IRX6, ITGA5, ITGAM, ITK, ITPKA, IZUMO1R, JAGN1, JMJD6, KCNA7, KCNAB2, KCNIP2, KCNQ1, KCNQ2, KDM2B, KDR, KEL, KIAA0319, KIF14, KIF15, KMO, KPNA2, KRTAP19-2, L3MBTL1, LAIR1, LAMTOR3, LATS1, LEP, LETM1, LHX1, LHX9, LMNA, LMO1, LRFN2, LRP5, LRRC43, LRRC4B, LRRC52, LYN, MAFF, MAGI2, MAP2K4, MAP4, MAPK8IP3, MCTP1, MDM2, MED1, MEIOSIN, MEOX2, METRNL, MIF, MIPEP, MKRN2, MLANA, MMP13, MPND, MRPL12, MRPL24, MSN, MTTP, MYH3, MYOC, MYOZ1, MYT1L, MZB1, NANOS1, NANOS3, NCF1, NDEL1, NDUFC1, NEDD4, NEGR1, NFKBIZ, NGRN, NHLRC3, NMB, NMI, NOC2L, NOCT, NOL3, NOMO2, NOTCH4, NR1D2, NR2E1, NRXN1, NRXN2, NSUN2, NUDT9, NUP188, NUP62, NUP88, OASL, OGN, OMP, OPRK1, OR10H2, OR1F1, OR2C3, OR2W1, OR3A1, OR4F29, OR4K15, OR52A1, OR5AP2, OSBP, PAK1, PCDHB4, PCK2, PDE3B, PDE6H, PDGFC, PDK1, PDLIM7, PEX1, PF4, PGD, PHF8, PIEZO1, PIK3C2G, PIP, PIP5K1C, PLCB1, PLCG2, PLEKHA1, PLEKHG4, PLSCR1, PLXNA2, POLE, POLR1A, POLR2L, PPP1R35, PPP2CB, PPP3R1, PPT1, PRDM1, PRDX5, PREX1, PRKCE, PRKCH, PRKCZ, PRNP, PSENEN, PTPN2, QDPR, RABGEF1, RAD17, RAP1B, RASAL1, RASD2, RB1, RBM38, RBP4, RBPJ, RBPMS2, RCOR2, REN, RGN, RGS20, RHBG, RHOA, RIOK1, RIOK2, RIPK4, RNF207, RORB, RPL23, RPS7, RPUSD4, RRP8, RSU1, RTEL1, RYK, S100A8, SALL1, SAPCD2, SCIMP, SCPEP1, SDC3, SDHAF3, SELENON, SETDB1, SHANK3, SHH, SHMT2, SHPK, SIN3A, SIPA1L1, SLA, SLC23A1, SLC25A4, SLC26A1, SLC28A2, SLC35D1, SLC6A1, SLIT2, SLX1A, SMARCB1, SMARCC1, SMPD1, SNAI1, SPECC1, SPG11, SPTBN4, SRC, SREBF1, SRGAP2, SS18L2, SST, STAT1, STAT6, STING1, STK11, STMN4, SUFU, SUPT5H, SURF1, SV2A, SYNGR1, SYNPO2L, TANC1, TAS2R16, TBC1D24, TBC1D7, TBX3, TCAP, TCIM, TERF1, TFCP2L1, TH, THRAP3, TMBIM1, TMED3, TMEM102, TMEM204, TMEM59, TMEM9, TMPRSS11D, TNF, TNFRSF21, TPT1, TRAF1, TRHDE, TRIM14, TRIM33, TRNT1, TRPV4, TSC1, TSPO, TUBE1, TWIST1, UBA1, UBE2G2, UBR5, UBXN8, UCHL5, UGT1A3, ULK4, UMOD, USP27X, VAMP2, VAV3, VDAC2, VDR, VSTM5, WASF3, WLS, WNT2, WNT3A, XPC, YJU2, YY1, ZBTB20, ZC3H12A, ZDHHC22, ZFP36L1, ZFP36L2, ZMIZ1, ZNF385A, ZNF629

Column: mmc5.xlsx-h_all_v2022_1_Hs_symbols-Unnamed_419
Genes (468): ABCB9, ABCE1, ACD, ACSS3, ACVR2B, ACVRL1, ADGRA2, ADGRB1, AFG1L, AIP, AJUBA, AKAP5, ALDH1A2, ALDH3A2, ALKBH5, ALKBH8, ALOX15B, ANAPC5, ANGPTL6, ANKS1B, APOA1, APOB, APOL2, AQP1, ARFIP2, ARID4A, ARIH1, ARL6IP1, ASIC5, ASPDH, ASTN2, ATF7IP2, ATG12, ATP10D, ATP13A1, ATP13A2, ATP1B3, ATP2B4, ATP5F1A, ATP5IF1, ATP6V0A1, ATP6V1B1, ATR, AURKA, AVPR1B, AZI2, B4GALT2, BAG3, BANF1, BBS7, BBS9, BCL2, BHLHE40, BICD1, BLOC1S5, BMI1, BOD1, BORCS8, BRAF, BRD9, BRMS1, C1QTNF12, C1orf146, C2, CACNB4, CALCA, CALHM1, CASK, CAV1, CBLC, CD320, CD3D, CDC23, CDC34, CDC42, CDK15, CDKL4, CEMIP, CEP170, CFP, CHMP1A, CHPF2, CKS1B, CLDN5, CLEC3B, CLEC4A, CNIH2, COL3A1, COQ9, COTL1, CPAP, CPSF7, CRIPT, CRTC1, CXCL16, CXCR1, CXCR4, DCAF12, DDAH1, DEFB115, DENND10, DKKL1, DNAJB14, DOC2B, DOCK11, DUSP22, ECEL1, EDC3, EFCAB9, EHBP1L1, ELK1, EPHA10, ERC2, ETV1, F2RL3, FABP2, FAM209B, FAM220A, FAM89B, FASLG, FBP1, FBXO33, FEN1, FEZF2, FGF21, FGFR4, FIG4, FLNA, FMR1, FOSL1, FOXK1, FRMD7, FUS, FUT1, FXYD7, FYN, G6PD, GABRA2, GANAB, GAS6, GATA3, GCG, GDF10, GNAQ, GORASP1, GP1BA, GPR3, GRB14, GRIA2, GRIA3, GRIP1, GRWD1, GSK3A, HAP1, HDGF, HEPH, HERC1, HGF, HLA-DRB5, HLA-G, HMGB1, HNF1A, HNF4A, HRG, HRH2, HSD17B4, HSP90AA1, HSP90B1, HSPA1A, HSPG2, HTR1E, HTT, IAPP, IDH3A, IDS, IFNA5, IFNB1, IGF2, IHH, IL12A, IL13, IL17RA, IL17RD, IL18R1, IL1RAP, IL20RB, IL2RG, IMPA1, ING2, INHA, INO80E, INTS2, IRAK4, IRF7, IRS2, IRX3, ITGB2, ITPKB, JAK1, KANK1, KAZALD1, KCNA10, KCNC2, KCTD10, KCTD17, KDR, KIF2A, KIF7, KIT, KLRF1, KRT19, KRTAP19-3, LAMA1, LAMTOR3, LBX2, LCP1, LEPR, LGALS1, LGMN, LHX3, LIF, LILRA4, LILRA5, LOXL3, LRRTM2, LY9, LYN, M6PR, MAGI3, MAP3K10, MAP3K20, MAP4K4, MARK4, MATN4, MCF2L, MCTP1, MDM4, MDN1, MEGF10, MFGE8, MFN2, MICALL2, MINDY3, MME, MMP12, MMP14, MNDA, MRPS12, MRPS17, MT3, MTIF2, MTSS1, MYH6, MYH9, MYO1G, NCK1, NCSTN, NDEL1, NDFIP1, NDUFC2, NEURL1, NFE2, NFE2L2, NGEF, NHERF2, NIN, NMNAT1, NMT1, NOMO2, NOP53, NOX5, NSFL1C, NUP98, OARD1, ONECUT1, OPHN1, OPRM1, OR10H1, OR13C2, OR2C1, OR2V1, OR3A2, OR52L1, OR5V1, OR5W2, OR8J3, OTC, PARP6, PCDHB3, PDE4B, PDK2, PDS5B, PEX6, PGAP1, PGF, PHLDA3, PHLDB2, PIK3C3, PIM3, PIN1, PLCB1, PLCB2, PLCG1, PLD1, PLEKHA1, PLXNB1, PNP, POF1B, POFUT2, POLE2, POLRMT, POM121L2, PPARD, PPT1, PPWD1, PRAMEF4, PRDM15, PRICKLE4, PRKCI, PRKG2, PRLR, PRPF38A, PSENEN, PSTPIP2, PTK2, PTN, PTPN11, PTPN22, PYCARD, RAB26, RAB6B, RAD51, RAG2, RAP1GAP, RBP4, RECK, RELL2, REN, REST, RET, RFPL1, RGCC, RGPD3, RHAG, RHOG, RHOH, RIN3, RIPOR2, RNF40, ROCK2, RORC, RPL11, RPL38, RRAS, RREB1, RSPO3, RXFP2, S100A12, S100A8, S100A9, SANBR, SBK1, SCN1A, SCN5A, SCNN1A, SCRIB, SDC4, SEC16B, SEC24D, SELENOS, SELENOT, SENP2, SERPINF1, SESN1, SESTD1, SETDB1, SFPQ, SIDT2, SIN3B, SIRT1, SLC12A6, SLC22A14, SLC25A12, SLC25A6, SLC28A1, SLC41A1, SLC6A17, SLC6A2, SLC6A3, SLF2, SMARCC2, SMURF2, SNAP25, SNED1, SNW1, SNX1, SOCS1, SOX4, SOX6, SPDL1, SPDYE3, SPG11, SREBF2, SRF, SRGAP3, SRPX2, SRSF6, STAT3, STC1, STX1A, STX5, STXBP4, SUPT3H, SUPT7L, SUPV3L1, TACSTD2, TAFAZZIN, TBC1D24, TELO2, TERF2, TFPT, THOC2, THUMPD3, THY1, TIMP1, TM4SF5, TMBIM6, TMEM138, TMEM150C, TMEM165, TMSB4X, TNIP2, TOMM70, TOP6BL, TOR2A, TP53, TRAF2, TRIM5, TRIM68, TRIM75, TUBGCP6, TXLNG, UBE2D3, UBE2L3, UBE2NL, UPF2, USP50, VAMP8, VASH1, VCX2, VDAC3, VDR, VGF, VSIG1, VSTM5, WBP2, WDR44, WNK2, WNT5A, XRCC3, ZAR1, ZBTB16, ZBTB7A, ZC3H12D, ZFP36L2, ZFR, ZNF423, ZNF622

Column: mmc5.xlsx-h_all_v2022_1_Hs_symbols-Unnamed_420
Genes (462): ABHD12, ABI3, ABR, ACP5, ACSL6, ACTL6B, ADAM17, ADGRL3, ADNP2, AGO2, ALKAL2, ANAPC13, ANAPC7, ANGPTL7, ANK1, AP4E1, APEH, APLN, APOL2, ARHGAP6, ATG101, ATP11B, ATP5ME, ATP6V1B2, ATP8B1, BAG2, BAG6, BAIAP2L2, BAK1, BCR, BEST1, BICC1, BLM, BMAL1, BMP10, BNIP1, BOD1, BORA, BRMS1, BRSK2, BST1, BTRC, C2CD5, C3, CALD1, CALHM6, CALM1, CAMK2D, CAMTA1, CARD14, CASTOR1, CAV3, CBARP, CBR4, CCL5, CCNL1, CD164, CD180, CD200, CD3E, CD63, CD84, CDC6, CDH1, CDH23, CDIP1, CDY1B, CEP295, CER1, CFLAR, CLMP, CNIH2, CNOT2, CRACR2A, CRADD, CROT, CXCR2, CYFIP1, DAGLA, DDX21, DEFB116, DGKI, DICER1, DKK4, DNAAF19, DNAH7, DNM3, DNMBP, DNMT3L, DOC2A, DOCK8, DOK1, DPH5, EIF2A, EIF2AK3, ELOVL1, ENPP1, ERMN, ETNK1, ETV2, EVPLL, EXOC4, EXOC6, EXOSC2, FAM20A, FAS, FASLG, FASTKD1, FBXL2, FBXO7, FER, FES, FGG, FHOD1, FNTA, FOXM1, FOXO4, FRMD7, FXYD6, FYN, GAA, GABRA3, GAS6, GATA1, GBF1, GBX1, GCK, GET3, GFRA2, GLYR1, GNAQ, GNAS, GOPC, GPATCH11, GPI, GPR52, GRIA1, GRIA3, GRIA4, GSPT1, GSTM2, GZMB, H3-5, HAMP, HES5, HFE, HLA-E, HMGB1, HMOX1, HNF1B, HNF4G, HOXA9, HSF4, HSP90AB1, HSPA1B, HTR1A, HTR1F, HTR2A, HYAL2, ICE1, ICMT, IDH3B, IFNA5, IFNA6, IGFBP5, IL10, IL13RA2, IL16, IL9, IMPA2, INAVA, INHA, INHBA, IRGM, IRS2, ISL1, ITGB1, ITGBL1, ITK, JAG2, JMJD6, JUP, KARS1, KATNBL1, KCNB1, KCNE1, KCNK6, KCTD5, KEL, KIF13A, KIF3C, KIN, KL, KLHL25, KMT5C, KRAS, KRTAP19-4, LACRT, LAMP1, LANCL2, LDOC1, LEP, LGALS2, LGMN, LGR5, LHCGR, LIFR, LPAR1, LPAR3, LRP2, LRRC4B, LRRTM2, LSM10, MAML1, MAMSTR, MAOA, MAP1LC3B, MAP3K11, MAPK8, MARCHF7, MCIDAS, MCM2, MCU, MECP2, MFSD2A, MKNK2, MMD2, MNX1, MOB3B, MPO, MT-ND3, MTOR, MUS81, MYH10, MYH7, MYO18A, MZT2B, NANOS2, NAPSA, NARS1, NCF1, NDST1, NDUFB11, NDUFS1, NEB, NFKBID, NIN, NKD2, NKX2-8, NLGN4X, NLRP12, NMT1, NOL11, NOTCH1, NOXO1, NPAS4, NRBP2, NRG4, NTN1, NUGGC, NUMB, NUP153, NUP214, NUP62, OBSCN, ODF2, OPRK1, OPRM1, OR1L6, OR2AG2, OR2B2, OR2T1, OR2T27, OR3A1, OR6C74, OR8J2, OR8U8, OSM, P2RX7, P4HB, PADI4, PALM3, PANX1, PARP10, PCDH17, PCDHB2, PCID2, PCNA, PDCD4, PDE2A, PDE8B, PDK3, PDLIM1, PDSS2, PER1, PEX16, PGC, PGK1, PHF1, PIGW, PIK3CA, PKD1, PKN2, PLD2, PLEKHA1, PLEKHA2, PLRG1, PLXNB3, POC1B, POLA2, POLG, POM121, PPP2R5B, PRDM1, PRDM14, PRKAA1, PRKAA2, PRKCD, PRKD2, PRMT2, PRPS1L1, PSMB10, PSME3IP1, PSTPIP1, PTAFR, PTPN2, QTRT2, RAB14, RAD51C, RAP2A, RAPGEF1, RB1, RBMX, RBP3, RCE1, RDH5, RELA, RELN, REST, RGS17, RGS2, RHCE, RHOC, RHOQ, RND2, RNF6, ROS1, RPGRIP1L, RPS15A, RPS3, RPS6, RPS8, RREB1, RTF2, RTN4, RYK, S100A10, S100A9, SATB2, SCN1B, SCNN1B, SELENOF, SEMA3A, SEMA4C, SEPTIN7, SERPINA1, SERPINA3, SERPINA5, SERPINB12, SFRP1, SFTPD, SH3BP1, SHC3, SHH, SIAH1, SIRT1, SLC10A6, SLC24A1, SLC25A23, SLC44A2, SLC50A1, SLC6A3, SLC9A4, SLFN14, SMAD2, SMARCA2, SMARCC1, SMARCD1, SMDT1, SNAP91, SNX2, SOX5, SOX8, SPATA31A6, SPDYE2, SPEM1, SPIDR, SPX, SSTR5, ST8SIA6, STAB1, STAB2, STAT3, STAT5B, STK11, STX3, SULF1, SULT1E1, SUMO1, SV2A, SYNDIG1, TAF1, TENM4, TERT, TFDP1, THAP1, THOC1, THY1, TICRR, TIMP4, TMEM98, TNF, TNFSF11, TOX2, TPI1, TRABD2B, TRAF2, TRAF3, TREM2, TRIM21, TRIM77, TRPC1, TRPM4, TRPV1, TSEN54, TSGA10IP, TSKU, TSPAN12, TTBK1, TUBB8B, UBE2V1, UCN, USP17L2, USP40, VANGL2, VCX3A, VEGFA, VRK3, VTCN1, WASHC5, WNK1, WNT6, XCL2, XPO5, XRCC6, YTHDF1, YWHAE, ZBTB43, ZC3H14, ZNF224, ZNF750, ZNG1E
